Paper: PMC2782600
Source: Rummagene, which extracts columns of genes from supplementary tables. Genes are given as human symbols even where the study used another organism, and not in the table's order.

Column: v1.xml-TABLE_II-Gene_Name
Genes (35): AKR1C3, ANKRD6, BCAM, CCN2, CCND1, CD19, CDH1, CDH7, CDKN1C, CELF2, CLU, DCN, EFNB2, ELAVL4, FBLN2, GUCY1B1, HK2, HLA-DMA, HLA-DMB, IGFBP3, IGFBP4, IL1R1, ITGA8, JAG1, LHX1, MEIS1, MEIS2, MGAM, PLAGL1, PLAT, PLOD2, SIX2, SORL1, STAT4, TIMP3
